Source: Rummagene, which extracts columns of genes from supplementary tables. Genes are given as human symbols even where the study used another organism, and not in the table's order.

Genes (742): A2M, ABCD3, ABL1, ABRAXAS1, ACE, ACSS1, ACTN2, ADAMTS16, ADGRV1, ADORA1, ADORA2A, AFDN, AGAP1, AGO2, AGTR1, AKAP6, AKR1C1, AKT1, AKT2, ALDOA, ALKAL2, ALOX12, ALOX5, AMDHD1, AMIGO1, ANGPT1, ANKRD17, ANOS1, AP1M1, APAF1, APBA2, APC, APCDD1, APOA1, APOA2, APOBEC1, APOBEC3A, APOC3, APOE, AQP3, ARF4, ARF6, ARHGAP35, ARHGEF4, ASAH1, ASAH2B, ATG13, ATL3, ATM, ATP2B4, ATP6V1C1, AURKAIP1, B3GNT6, B4GALT1, B4GALT3, B4GALT6, BACE1, BAG4, BAG5, BCL2, BCLAF1, BDNF, BIRC7, BLM, BMP2, BMP7, BNIP3, BRAF, BRCA1, BRCC3, BST2, BTK, C5AR1, CACNA1B, CACNA1F, CACNA2D2, CAMSAP2, CAPG, CAPRIN2, CAPZA1, CARD11, CASK, CASP2, CASP8, CATSPERB, CAV1, CAV2, CBL, CBR4, CCK, CCL24, CCN2, CCNA1, CCR7, CCT3, CD163L1, CD209, CD38, CD40, CD44, CD53, CD80, CDC26, CDCA2, CDCA5, CDH1, CDK1, CELA1, CEP164, CERCAM, CHERP, CHMP4A, CHMP4C, CHRNB2, CHST11, CLASP2, CLEC4C, CLEC6A, CLIP1, CLIP3, CLTCL1, CNOT11, CNTN2, COBL, COL28A1, COL3A1, COMMD1, CREB1, CRH, CRISP1, CRKL, CRTC3, CSGALNACT2, CSRNP1, CST3, CST4, CTNNA2, CTNNB1, CTSZ, CUL1, CX3CL1, CXCL12, CXCL9, CYB5A, CYP2F1, DAB2, DAG1, DAND5, DCC, DCTN1, DDB1, DDX28, DDX47, DDX5, DEFB116, DENND5A, DHFR, DHX9, DICER1, DKK1, DLG4, DLL4, DLX1, DNAH1, DNAJC27, DNM2, DOC2B, DOCK11, DOCK8, DUSP2, DYNC2I1, E4F1, EDN1, EDNRB, EEA1, EFNA1, EFNB2, EGFR, EGR1, EGR4, EHD3, EID2, EIF3B, EIF3J, EIF4EBP1, EIF4G1, ELL, ENDOG, ENOPH1, ENTPD5, EPB41L5, EPHA1, EPHA2, EPHB2, EPO, ERCC2, ERRFI1, ESRP2, ETS1, ETV6, EXOC4, F2, F2R, FAM107A, FBLN1, FBN2, FBXO21, FCAR, FCGR2B, FER, FERMT1, FES, FFAR2, FGA, FGF18, FGF2, FGF9, FHOD1, FLNB, FLT1, FLT4, FMR1, FNDC4, FOXE1, FOXO4, FPR1, FPR2, FRZB, FSHB, FTL, FXR1, FZD5, GABRB3, GAP43, GBA3, GCNT2, GEM, GGT1, GH1, GHSR, GJB2, GLI3, GLP1R, GNA12, GNAT2, GNB1, GNG5, GNL3L, GOLGA4, GOT2, GPD2, GPER1, GPR151, GPR37, GPR65, GPS2, GPX1, GPX5, GRB10, GRHL2, GRIN2C, GRIP1, GSDME, GSK3A, GSX1, GUCA1A, GUCY1B1, GYPB, H1-1, H3-3B, H4C6, HAMP, HAO1, HAT1, HBEGF, HBZ, HCAR2, HCFC1, HCRTR1, HDAC1, HECW1, HEYL, HIF3A, HJV, HMGB1, HNRNPD, HOXC4, HPF1, HPGDS, HSD17B6, HSP90AA1, HSP90B1, HYAL3, IARS2, ICAM1, IDH3A, IER3, IFI27, IFNA5, IFNG, IFT122, IFT140, IGFBP3, IGFBP7, IL10, IL17D, IL22RA2, IL33, IL4, IL4R, IL6, IL6ST, INHA, INHBA, INPP5D, INPP5F, INPP5K, IPO13, IRF4, ISL1, ITGA6, ITGA8, ITGAM, ITGB3BP, ITPKB, JAK2, JAM3, KANK1, KCNB1, KCNC2, KCNE1, KCNH8, KCNK6, KCNN4, KDR, KIF27, KIR2DL4, KLC1, KLF4, KLF6, KMT2E, KPNB1, KRT3, KRTAP5-3, LARS2, LATS2, LAX1, LCA5L, LCK, LCMT1, LDHAL6A, LEMD2, LGALS1, LGI4, LHCGR, LILRA4, LMAN1, LRFN5, LRRC32, LXN, LYST, M1AP, MAD1L1, MAGEF1, MAGI2, MALSU1, MAN1C1, MAP1B, MAP2, MAP3K20, MAP4, MAP9, MAPK11, MARVELD3, MBD4, MBTPS1, MBTPS2, MCL1, MDH1, MDH1B, MDM2, MECR, MED1, MED7, MEF2C, METTL14, MFNG, MFSD12, MMAB, MRI1, MRPL18, MSH6, MT1B, MTM1, MTMR3, MTOR, MTPAP, MUC19, MUC4, MUL1, MYBPC1, MYC, MYH10, MYH2, MYLK, MYOC, MYOZ1, NADK, NAIF1, NANOS1, NANOS2, NAXE, NCAN, NCK2, NCKAP1L, NCOR1, NCSTN, NDP, NDUFS3, NEB, NECTIN1, NELL1, NEU2, NEURL1, NFE2L2, NFKB1, NFKBID, NGFR, NIBAN1, NKX6-3, NLE1, NLRP2B, NNAT, NODAL, NOTCH2, NPR3, NR1H4, NR2F1, NR3C1, NRXN1, NT5C, NXF2B, OAS2, OPA1, OPRL1, OR10G2, OR10H3, OR2F2, OR2T1, OR56B4, OSTF1, OTOP1, OTOP3, OTX2, P2RX4, P2RX5, P2RY6, PAK1, PAM16, PANK1, PANK3, PARK7, PARP1, PCDHA11, PDGFA, PDGFB, PDK4, PEX2, PGAP1, PHB1, PHKA1, PIK3CA, PIK3R1, PIK3R2, PIK3R3, PIN1, PIP5K1A, PIWIL1, PKD1, PKN1, PLA2G3, PLA2G4A, PLA2G4D, PLAAT4, PLBD1, PLCL2, PLIN2, PLK5, PMPCA, PNMT, PNPT1, POFUT1, POLE3, POM121, POU4F2, PPARA, PPARGC1B, PPCS, PPM1L, PPP1CC, PPP1R3B, PPP2R1A, PPP2R3B, PPP2R5D, PRAME, PRDX2, PRICKLE1, PRKAA2, PRKACA, PRKCD, PRKD1, PRKN, PRNP, PRORP, PRR5L, PSMA3, PSMA5, PSMB2, PSMB9, PSMC2, PSMD10, PSMD11, PSMD13, PTCD3, PTEN, PTGIR, PTPN1, PTPN2, PTPN23, PTPRJ, PTPRM, PTTG1IP, PYDC1, RAB13, RAB26, RAB3B, RAB8B, RAD17, RAD51, RAD51B, RAG1, RANBP3L, RAP1A, RAP2B, RASA1, RB1, RBM15, RBMX, RBPMS2, RCN3, RECQL, RELA, RELCH, RFTN1, RFX3, RGS2, RHEB, RIF1, RIMBP2, RIOK3, RND1, RNF217, RPA2, RPF1, RPL11, RPL7A, RPP25, RPS3, RPS6KB1, RPSA, RSPO2, RSPO4, RXFP2, RXRA, RXRB, SAMD4A, SAR1A, SART3, SASH3, SCGB2A2, SCGB3A1, SCT, SDAD1, SDC1, SDCBP, SDK2, SEBOX, SEC62, SELENOS, SEMA4C, SENP8, SERPINA10, SERPINF1, SESN3, SFN, SFPQ, SFRP1, SFRP2, SHANK2, SHC2, SHPK, SIGLEC16, SIRT1, SIX3, SKIC2, SKIL, SLAMF1, SLC10A2, SLC16A1, SLC25A5, SLC35B4, SLC40A1, SLC6A12, SLC9B2, SLF2, SLIT2, SMAD3, SMAD4, SMARCB1, SMO, SND1, SNX13, SOCS5, SOS2, SOSTDC1, SOX12, SOX17, SPACA3, SPATA31A7, SPATA4, SPHK1, SPOUT1, SPRR2B, SPTBN1, SPTBN2, SQLE, SRD5A2, SREBF2, SRI, SSTR5, ST8SIA1, STARD3NL, STAT1, STC2, STOX1, SULF2, SULT1A3, SUN1, SUN5, SYAP1, SYK, SYT1, SYT12, SYT4, SYTL4, SZT2, TAF5, TAL1, TAOK3, TAS2R39, TBCD, TBK1, TBX5, TBXT, TCAF2, TDG, TECR, TEK, TEX19, TFF2, TGFB1, TGFBR2, THBS1, THBS3, THEM5, THOC5, THRA, THY1, TIAM1, TIPARP, TLE4, TLE5, TLR1, TMEM127, TMEM14B, TMEM59, TMEM64, TMOD3, TMTC3, TNFRSF11A, TNFRSF14, TNFSF11, TNFSF15, TP53, TP53BP1, TRAF2, TRAF6, TRAF7, TRIM14, TRIM32, TRIM35, TRIM5, TRIM67, TRIM8, TRIP13, TRPM4, TSC1, TSPO, TSPYL5, TTC17, TTL, TULP1, TYMP, UBQLN1, UBQLN4, UCN, UHMK1, ULBP1, USP31, VAMP3, VAV1, VEGFA, VPS37C, VTN, WAPL, WASHC2C, WDR35, WDR36, WDR45B, WIPF1, WNT10B, WNT2, WNT2B, WWTR1, XKR7, XRCC2, XRN1, YTHDC1, ZIC1, ZNF449, ZNF473, ZSWIM6
Column: bt-30-1-98-supple2.xlsx-GO_BP-Unnamed_178

Genes (730): AACS, AAMP, ABL1, ABR, ACACA, ACBD6, ACE2, ADAM17, ADCY4, ADH7, ADIPOQ, ADORA1, ADORA2A, ADRA2B, AGAP3, AGBL1, AIF1, AIMP2, AKR1B15, AKR1C2, AKR1D1, AKR7A2, AKT1, ALDH1A2, ALDH1A3, ALDH1L2, ALDH4A1, ALOX5, ALOX5AP, AMER1, ANAPC2, ANK3, ANKRD1, ANP32A, ANXA1, AP2A2, APOA4, APOBEC3F, APOC1, APOE, APP, APPL2, AQP9, ARF1, ARF6, ARG1, ARHGAP28, ARHGEF26, ARHGEF3, ARHGEF39, ARHGEF5, ARL8B, ARPIN, ARRB2, ASPH, ASS1, ATG16L1, ATG5, ATP11A, ATP5PO, ATP6V1E1, ATR, AVP, AXL, B3GALT4, B4GALT5, BBS4, BBS7, BCL10, BCL9L, BDNF, BEND6, BMP10, BMP4, BMP8B, BNIP3L, BRD2, BRDT, BRIP1, BST1, C1S, C2CD3, C5AR1, C9orf72, CA2, CACNA1S, CADM1, CADM3, CADM4, CADPS, CALB1, CALM1, CAMK1, CAMK2D, CAMSAP2, CAPN3, CAPZA1, CAPZA2, CARD8, CASP5, CASR, CAV1, CAVIN1, CBLL2, CBR4, CCAR2, CCL11, CCL19, CCN2, CCNB1, CCND1, CCR1, CCR2, CCT6A, CD109, CD28, CD34, CD36, CD3E, CD74, CD86, CDC45, CDK11A, CDY2B, CEACAM6, CELA1, CER1, CFAP57, CHID1, CHRNB3, CITED1, CKS2, CLEC4C, CLEC9A, CNOT12, CNR1, COCH, COTL1, COX11, COX8C, CPB2, CPEB1, CPNE6, CREB1, CREBBP, CRKL, CRMP1, CRTAM, CRYAB, CRYM, CSK, CSNK2B, CST4, CST5, CUL1, CUL9, CWH43, CX3CL1, CXCL11, CYB5R3, CYBA, CYFIP1, CYP2J2, CYP4V2, DAB1, DAB2IP, DACT2, DACT3, DAG1, DAPL1, DBNDD2, DCN, DDB1, DDIT3, DDR1, DDX11, DDX39B, DDX42, DEFB1, DEFB119, DGKQ, DHX36, DHX58, DHX9, DKK1, DLG1, DLL4, DLX2, DMRTA2, DMRTC2, DMTN, DNAH1, DNM1, DNMT3A, DOLPP1, DSTYK, DUSP3, DUSP5, DYRK3, ECH1, ECM1, ECSCR, ECT2, EDNRB, EEF2, EFEMP1, EFNA2, EGF, EIF3D, EIF4G2, EIF4G3, ELK3, ENOSF1, EP300, EPAS1, EPOR, EPPIN, ERBB2, ERCC3, ERCC6, ETV2, EXD3, EXO1, F2, F2R, FABP1, FABP9, FADD, FAM3D, FAN1, FANCA, FBN1, FBXL14, FBXL16, FCER1G, FCN3, FES, FFAR4, FGA, FGB, FGF10, FGF13, FGF3, FKBP1A, FLNA, FOXA2, FOXO1, FPR2, FPR3, FREM2, FTH1, FYN, GABRG2, GALNT9, GAP43, GDF2, GDI2, GEMIN5, GET4, GGT5, GH2, GIGYF2, GJA5, GLP1R, GLRA1, GMFG, GNAS, GNB1, GNG3, GNGT1, GPD1, GPD1L, GPR88, GPS2, GPX7, GRAMD1A, GREM1, GRIN2D, GRN, GSK3A, GSK3B, GSTM2, GTF2H1, GTF2H5, GUCA1B, GUCY2F, GYPC, GZMH, H1-8, H2AC25, H2BC12, H4C12, HAND2, HAPLN1, HAVCR2, HCN1, HCRTR2, HDAC2, HDAC3, HDAC7, HEPACAM2, HEXIM2, HGF, HINFP, HINT2, HK2, HLA-DMB, HM13, HMGCL, HMOX1, HNRNPF, HOXC5, HRAS, HSFY2, HSPA1A, HSPD1, HTT, ID1, ID2, IFITM1, IFNA6, IFNW1, IGF1R, IGF2, IHO1, IK, IL17RA, IL1B, IL4R, IL5, IL6R, IL6ST, IL7, INHBA, INPPL1, INS, INSIG2, IP6K3, IQGAP3, IRF7, ISG20L2, ITGA1, ITGAM, ITGB1BP1, ITGB2, ITSN2, JAGN1, JAK2, JAM3, JARID2, KARS1, KCNC3, KCNH2, KCNV1, KIDINS220, KIF11, KIF13B, KIF21A, KIF5B, KIT, KLF4, KLF7, KLHDC10, KREMEN1, KRT4, KRTAP5-4, LCMT2, LCTL, LEMD2, LEP, LEPROT, LGALS3, LPCAT1, LPL, LRFN5, LRP2, LRRC38, LRRC4B, LRRC7, LRRTM1, LRWD1, LSM3, LTA, LTO1, LZTS1, MAP2, MAP3K5, MAP4, MAP4K4, MAP6D1, MDH2, MDK, MED12, MED20, MEF2C, MEIOC, MEN1, MESP1, METTL21C, MFN2, MID1IP1, MIER3, MIF, MINAR1, MLYCD, MMD, MMUT, MORF4L2, MPV17L, MRPL15, MRPL20, MRPL55, MT1E, MUC6, MYBPC2, MYH3, MYO1D, MYO5A, MYOD1, MYRF, MYT1L, NCAPH, NCK2, NCOR1, NCOR2, NDFIP1, NDUFA13, NEDD4L, NEFL, NEUROD1, NEUROG1, NF1, NFE2L1, NFKB2, NFKBIL1, NHERF4, NIBAN1, NKX2-2, NOP56, NOS1, NOTCH1, NPIPA1, NPY1R, NR0B2, NR2E1, NR3C2, NR5A2, NRP1, NTN1, NUP153, NUP188, NUP93, OAS3, OPRM1, OR10G3, OR10H2, OR2J2, OTP, OTUD7B, OXT, P2RX7, PAFAH1B1, PAG1, PAM, PARK7, PAWR, PAX2, PAXIP1, PCDHA10, PCSK6, PDCD1, PDE7B, PDE8A, PDGFB, PDXP, PELO, PGLYRP1, PGP, PHKA2, PHPT1, PIGN, PIK3C2A, PIK3CA, PIK3CG, PIK3R2, PINK1, PIP5K1B, PKD1, PKD1L3, PKD2, PKHD1, PKP2, PLA2G5, PLCB1, PLEKHG4, PLEKHM2, PLG, PLK5, PLPPR5, PNP, POF1B, POLM, PON1, PON3, POP5, PPAN, PPARD, PPARG, PPCS, PPP1R16B, PPP2CA, PPP2R5E, PRIM2, PRKACB, PRKAG2, PRKCD, PRKCE, PRKCI, PRKCQ, PRKX, PRODH, PRXL2A, PRXL2C, PSMA4, PSMA6, PSMB10, PSMB3, PSMC3, PSMD12, PSME1, PSME4, PTEN, PTPN1, PTPN2, PTPN22, PTPN6, PURA, PYCARD, PYDC2, QDPR, RAB7A, RAB7B, RAB8A, RAD21L1, RAD51, RAD51C, RAP2A, RAPGEF1, RAPGEF2, RARA, RB1, RBM20, RC3H2, RCC2, RDX, RECQL5, RGN, RGS4, RHOA, RHOQ, RIGI, RIN1, RNASE2, RNF144B, ROBO1, RORA, RPL10L, RPL26, RPL8, RPS27A, RXRG, RYBP, RYK, S100A8, SCN2A, SCP2, SCRIB, SCT, SCX, SECTM1, SEMA4C, SEMA4G, SERPINB13, SERPINC1, SERPINE2, SERPINH1, SETD1A, SETD5, SETDB1, SH2B1, SHC3, SHH, SHISA5, SHOX2, SIN3A, SIRPG, SKOR2, SKP1, SLC12A1, SLC12A5, SLC24A5, SLC25A30, SLC25A6, SLC38A11, SLC38A9, SLC45A3, SLC6A13, SLC9B2, SLIT2, SMAD5, SMCHD1, SMPD1, SNAI1, SNAP29, SNAPIN, SNCA, SNX19, SNX6, SOX6, SPAG8, SPICE1, SPIRE2, SPOUT1, SPRR2D, SPTBN2, SREBF1, SRSF9, ST6GALNAC5, STAC, STAT6, STIL, STK26, STRA6, STXBP4, SUCLG2, SULF1, SULT1E1, SUPT6H, SYBU, SYCE1, SYCP3, SYMPK, SYT15, SYT4, TAAR9, TAC1, TACR2, TACSTD2, TAF11, TAF7, TAF8, TAP1, TAS2R40, TBCE, TBX2, TBX3, TBX6, TCAF1, TCTA, TEC, TENT4B, TFAP2A, TFF3, TGFB1I1, TGFB2, TGFBR3, THRA, THRB, TIMP3, TIPE3, TJP1, TLR2, TM7SF3, TMBIM6, TMEM135, TMSB15B, TNFSF12, TNFSF4, TOMM22, TP73, TPX2, TRAF2, TRIM46, TRIM63, TRIM71, TRIP6, TRPC3, TRPM1, TRPM7, TRPV4, TSC1, TSC2, TSKU, TST, TTLL8, TUB, TULP2, TXLNA, U2AF1, UBA52, UBAC2, ULK4, UPF3B, USP33, USP35, USP47, VAMP2, VAMP3, VAMP4, VCP, VEGFA, VGF, VPS11, VPS25, VPS45, VSIR, VTN, WDR18, WNT11, WNT4, WNT5A, WNT9A, WRAP73, WT1, WWTR1, XRCC3, ZDHHC22, ZFP36L1, ZNF638, ZRANB1
Column: bt-30-1-98-supple2.xlsx-GO_BP-Unnamed_179

Genes (710): ABCA2, ABCD2, ABL1, ACVRL1, ADCY4, ADCYAP1R1, ADGRL4, ADGRV1, ADIPOQ, ADRA1A, AGER, AGO2, AHNAK, AHSG, AKR1C3, ALAS2, ALKBH1, ALKBH3, ALOX12B, AMIGO3, ANKRD13A, ANKRD17, ANKRD53, ANXA2, ANXA5, APOBEC3B, APOE, APP, ARAF, ARG1, ARHGAP35, ARHGEF2, ARID4A, ARL1, ARL13B, ASS1, ATF4, ATG5, ATIC, ATMIN, ATP6V1E1, AXIN1, B3GALNT1, B4GALT1, BAG6, BANK1, BCAS3, BCL6, BDKRB1, BGLAP, BIN1, BMP4, BMPR1A, BOK, BRINP1, BRSK1, C2, C2CD4A, C2CD5, CABYR, CACNA2D1, CACNB3, CADPS2, CAMK2G, CAPN2, CAPZA2, CAPZA3, CAPZB, CARD11, CARTPT, CASP2, CASQ1, CASR, CAV2, CBX6, CCDC136, CCDC8, CCL2, CCL21, CCL5, CCN1, CCNB1, CCND2, CCR2, CCR7, CD109, CD300A, CD34, CD81, CDC42, CEACAM1, CELA1, CELF4, CEP120, CEP295, CEP76, CFLAR, CHD5, CHODL, CHRNA9, CHRNB4, CHST5, CHST9, CLDN4, CLEC5A, CNBD2, CNOT7, CNR1, CNTF, COCH, COL14A1, COMMD3, COMT, CORO1C, CR1, CRH, CRK, CROT, CSF1R, CSF2, CSNK1A1, CSPG4, CSRP1, CST5, CST6, CTDNEP1, CTNNA1, CTNNAL1, CTSS, CUX2, CYBA, CYBB, CYP3A4, DAB2, DAO, DAPK1, DAPK2, DCAKD, DCP2, DCX, DDOST, DDX11, DEFB103B, DEFB114, DEFB121, DEGS1, DHX36, DIMT1, DLG3, DMRT1, DNAAF19, DNAAF4, DNAJA1, DNAJC13, DNMT1, DNMT3B, DUSP15, DUSP4, DUSP6, EBF2, ECHS1, EDEM1, EDN1, EEF2, EEF2K, EFNA3, EFNA5, EGFR, EGR2, EIF3F, EIF5, ELF1, ELOVL5, EMB, ENPP1, ENPP2, EP300, EPHA4, EPHB1, EPRS1, ERBB3, ERCC4, ERN1, ERO1A, ERRFI1, EXOSC6, F2R, F2RL1, FABP4, FANCC, FBXL17, FBXO21, FBXW7, FCER2, FCGR2B, FCHSD2, FEZF2, FGB, FGF10, FGF12, FGF4, FGFR1, FGFR1OP2, FHOD1, FIGNL1, FKBP1B, FLT1, FLT3, FMN1, FOS, FOSL1, FOXA3, FOXD1, FOXM1, FPR3, FUT8, FYN, G6PC1, G6PD, GADD45A, GALNT16, GALNTL5, GAS6, GATA5, GCNT3, GDF7, GGTA1, GHRH, GHSR, GJA5, GJB3, GLRA1, GLS, GNG3, GNL3L, GNRH1, GOLM1, GOT1, GPC4, GPD1L, GPD2, GPER1, GPI, GPR88, GPSM2, GPX1, GRB2, GREM1, GRID2, GRIN1, GSTM2, GSTP1, GTF2H2, GUCA2A, H4C11, HARS2, HBA1, HBB, HCK, HDAC9, HECW1, HGF, HIF1A, HIGD1A, HLA-DOA, HLCS, HNF1B, HNMT, HNRNPH1, HORMAD1, HOXC6, HPCA, HPX, HRH1, HS1BP3, HSD17B12, HSD17B6, HSPA1B, HTATSF1, HTT, HUS1B, HYAL2, ICAM1, IDE, IDH2, IDH3B, IFI16, IFNA7, IFT54, IFT74, IFT80, IGFBP1, IGSF22, IKBKG, IL10, IL12A, IL17RA, IL2, IL23A, IL31RA, IL6, IL7R, INHBB, INKA2, INSR, ISG15, ITGA1, ITGA2, ITGA2B, ITGAV, ITGB2, JAK1, JAK2, JAK3, JCHAIN, KANK1, KANK2, KCNC4, KCNE1, KCNJ2, KCNK4, KCNT1, KICS2, KIF16B, KIF22, KISS1, KLF4, KMT2B, KMT2E, KRAS, KRT5, KRTAP5-10, KYAT3, L3MBTL3, LAMTOR2, LAS1L, LCK, LCMT1, LDLR, LGALS1, LGALS9, LIME1, LITAF, LMCD1, LRP6, LTF, LY86, MACROH2A1, MAML2, MAP3K5, MAPK12, MAPK8IP1, MAPK8IP2, MAPT, MARF1, MATK, MBOAT1, MBTPS1, MCM3AP, MDGA1, ME1, MECP2, MET, MLH1, MLKL, MRPL22, MRPS18A, MSTN, MT1F, MTNR1B, MUC20, MYBPC3, MYC, MYH4, MYO1C, MYO9A, NAGK, NAIP, NANOS2, NCF1, NEDD9, NEK7, NEUROD6, NF1, NFATC4, NFE2L2, NFKBID, NGF, NHERF1, NIBAN1, NINL, NKX2-3, NKX3-1, NKX6-1, NLGN2, NLRP6, NOD2, NOS3, NOTCH3, NOX1, NPAS4, NPFF, NPM1, NPY2R, NQO1, NR1D1, NR2E1, NR2F1, NRK, NRP2, NSFL1C, NSMF, NTRK1, NUAK1, NUDT16, NUMB, NUP155, NUP205, NUP62, NUP88, NWD2, NXF2B, ODC1, OR10G2, OR13C5, OR2H1, OSR1, OTULIN, OXTR, P2RX7, P2RY1, P2RY6, PANK2, PANX2, PAWR, PAX1, PAX2, PAX8, PCBD1, PCDHA8, PCMTD2, PCSK9, PDGFA, PDGFRA, PDILT, PENK, PER3, PEX19, PFKFB2, PGP, PHB2, PHKB, PICK1, PIGU, PIGW, PIK3CA, PIK3CB, PIK3R1, PIK3R5, PINK1, PIP4K2B, PKD2, PKP2, PLA2G1B, PLA2G3, PLA2G6, PLA2R1, PLAA, PLGRKT, PLPPR2, PLS1, POLDIP2, PON3, POR, POU4F2, PPP1R10, PPP1R16B, PPP1R8, PPP2R1A, PPP3CA, PPP3CB, PPP6R3, PRAM1, PRICKLE2, PRKACA, PRKAR1A, PRKCE, PRKCG, PRKCH, PRKCI, PRKCQ, PRKG1, PRKN, PRKX, PROX1, PSMA5, PSMA7, PSMB4, PSMC1, PSMC4, PSMD13, PSME2, PSME4, PSRC1, PTGS2, PTK2B, PTK6, PTPN11, PTPN2, PTPRJ, RAB11FIP4, RAB43, RAB6D, RACGAP1, RAD51B, RANGRF, RAPGEF2, RARA, RARB, RBBP4, RBM10, RBM24, RBMY1B, RBP4, RDX, RFPL1, RGS2, RHBDF1, RHOBTB2, RMC1, RNASE6, RNASEH2A, RNASEH2B, RNF112, RNF167, ROBO2, RORC, RPA1, RPL24, RPL9, RPS7, RPTOR, RSPO3, RTCB, RUFY1, RUNX2, S100A12, S1PR1, SAFB, SAFB2, SASH1, SBNO2, SCN3B, SCRIB, SELENOS, SENP6, SERPINA11, SERPINA5, SERPINF2, SETD2, SFRP2, SH2B1, SH3GLB1, SHROOM2, SIN3A, SIRT1, SIX1, SLAMF1, SLC12A2, SLC18A1, SLC24A4, SLC25A12, SLC25A23, SLC25A24, SLC25A4, SLC36A2, SLC39A12, SLC44A3, SLC46A2, SLC52A1, SLC9A1, SLC9A8, SLCO1C1, SLIT2, SMAD1, SMAD5, SMAD6, SMARCA4, SMC5, SMOC2, SMPD2, SNAP25, SOD1, SOX2, SOX4, SOX8, SPARC, SPG11, SPRED2, SPRR2E, SPTBN4, SRC, SREBF2, SRSF11, SSC5D, SSH3, STAC2, STAMBPL1, STAR, STC1, STK32B, STMN3, STRADB, STXBP5, SUCLG1, SULT1A2, SULT1A4, SUPT6H, SYCE2, SYCE3, SYF2, SYK, SYT11, TAAR1, TAC3, TAF9, TAP2, TARBP2, TAS2R41, TBC1D32, TBX21, TCEA1, TCP1, TCTN3, TEK, TENM4, TERT, TFE3, TFRC, TGFB1, TGFB2, TGFBR2, THBS1, THOC5, THRB, TIAM1, TIGAR, TIMELESS, TLN1, TLR3, TLR4, TMOD1, TMPRSS6, TNF, TNFRSF18, TNFSF4, TNIK, TNRC6B, TOMM20, TPST2, TRAF4, TREM2, TRIB3, TRIM15, TRIM27, TRIM6, TRMT112, TRPC5, TRPM2, TRPM4, TSC1, TSHB, TSPYL5, TUBB8, TULP1, TWSG1, TYR, TYRO3, UBASH3A, UBASH3B, UBXN2A, ULBP3, ULK1, ULK2, UNC13D, UPF3A, USP10, USP17L2, USP50, USP51, VAMP2, VEGFA, VEGFB, VWA1, VWA2, WDR6, WDR81, WNT1, WNT3A, WNT4, WNT5A, WNT7A, WNT9A, XPO1, XRCC2, XRCC4, ZBTB16, ZC3H12A, ZDHHC17, ZNF366
Column: bt-30-1-98-supple2.xlsx-GO_BP-Unnamed_180

Genes (715): ABAT, ABHD4, ABL2, ACACB, ACSL3, ACTG1, ACTL6A, ADGRF5, ADORA2A, ADRB2, AGO2, AKR1C3, ALDH3A2, ALDH3B1, ALOX15, AMPD3, ANAPC1, ANGPT1, ANO9, ANXA1, AOC1, APLN, APOC3, APOM, APPL2, AQP1, ARF1, ARHGAP35, ARHGAP44, ARNT, ARX, ATAD5, ATAT1, ATM, ATOH1, ATP2B4, ATP6V1G3, ATRX, AUTS2, AXIN2, AXL, AZIN1, B3GALT2, B3GAT3, BAIAP2L2, BAK1, BCL2, BCL2L1, BDKRB2, BEND6, BIRC2, BIRC6, BLK, BLM, BMF, BMP1, BMP2, BMPER, BMPR1B, BMPR2, BRAF, BRD4, BSX, BTK, C1QTNF12, C3, CABP1, CACNB1, CALB1, CALM3, CAPZB, CARD9, CASP1, CASP8, CAST, CATSPER3, CAV1, CAV3, CBFA2T3, CCDC69, CCL24, CCL3, CCM2L, CCND3, CCR10, CCR2, CD180, CD200R1, CD22, CD28, CD2AP, CD300LF, CD36, CD4, CD40, CD40LG, CDC123, CDK5RAP3, CDKL5, CDON, CEP131, CEP290, CERK, CHD5, CHD7, CLDN3, CLU, CMKLR1, CNOT6L, CNR2, CNTF, CNTFR, COBL, COG6, COL18A1, COP1, COPRS, COQ8B, CP, CPAP, CPB2, CPNE9, CRACR2A, CRHBP, CRKL, CRTC3, CRX, CSF3, CSNK1A1, CSNK1D, CST6, CSTA, CTNNA2, CTPS2, CUL1, CUL4A, CUL4B, CUL9, CXCR2, CXCR4, CYFIP1, CYP1A1, CYP26B1, CYP39A1, CYP4B1, CYRIB, DAB2, DAG1, DAPK3, DAZ1, DBH, DBNL, DCLK2, DCPH1, DDIT3, DDR1, DDX6, DEFA1, DEFB123, DFFB, DLAT, DLX3, DMBT1, DNAJC3, DNM3, DNMT1, DNMT3A, DPP10, DPY30, DTNBP1, DUSP5, DUSP7, DYNC1H1, DYNLL1, DYNLL2, DYNLT1, EDN1, EDN3, EEF2K, EFNA4, EFNA5, EGFR, EGR1, EGR3, EHD3, EIF2AK3, EIF3G, EIF3K, EIF5A, EIF6, ELANE, ELF3, ELK1, EMP2, ENTPD4, EPHA2, EPHA4, EPHA7, EPS8, ERBB4, ERCC5, ESPL1, ETV6, EXOC3, EYS, FABP1, FANCD2, FBXL7, FBXO43, FBXW4, FBXW7, FEZF2, FGF14, FGF5, FGF9, FGFR2, FGG, FIS1, FKBP1B, FMR1, FN1, FOLR3, FOSB, FOXM1, FOXP1, FRZB, FUT1, FXYD1, FYN, FZD2, FZD4, GABARAP, GAS1, GAS6, GATA4, GCM1, GDNF, GDPD1, GFRA2, GGT7, GIP, GLRX2, GMFB, GMPS, GNAI2, GOT1, GPATCH3, GPI, GPM6A, GPR27, GPR65, GPX4, GRB2, GRIN2A, GRM1, GRN, GSK3B, GSTP1, GTF2H3, GUCA2B, GZMB, H4C3, HACD3, HAND1, HBA2, HBD, HBP1, HDAC8, HEMK2, HERPUD1, HES5, HES7, HEXB, HGF, HIF1A, HIP1R, HJURP, HLA-DPA1, HMBS, HMGB1, HMGCLL1, HNRNPA1, HNRNPK, HOXC8, HRC, HRH2, HSD17B10, HSP90B1, HSPA8, HSPB1, HSPB3, HTRA2, HTT, IDE, IDH1, IDH3G, IFIT1, IFNA2, IFNA8, IFNL1, IGF1, IGF2R, IGFBP2, IKBKG, IL10, IL12A, IL12B, IL27, IL5, IL6R, IL9, ILK, INS, IRF6, IRS2, ISLR2, ITGA2, ITGA2B, ITGB3, JAK2, JMY, JUN, KANK3, KCNJ3, KCNK10, KDM1B, KIF13B, KIF17, KIF3B, KLF6, KLF7, KLRK1, KMO, KMT2A, KMT5A, KNG1, KRT18, KRT27, KRT6A, LAT, LCMT1, LEP, LGALS9, LHX5, LIG4, LMNA, LNPK, LPAR3, LTN1, LYN, MAML1, MAPK15, MAPK3, MATN1, MCM2, MCUB, ME2, MECOM, MECP2, MED1, MEF2C, MEPCE, MET, METTL16, MFNG, MINK1, MIOX, MLKL, MMD2, MMP14, MRPL49, MRPS10, MT-ND3, MT1G, MUC20, MVD, MYCBP, MYF5, MYH6, MYH9, MYO5A, MYO9B, NBN, NCAPG, NCF1, NCKAP1L, NCS1, NDRG2, NEDD4, NEK1, NEMF, NF1, NF2, NFE2L2, NFKB1, NFKBID, NFKBIZ, NGF, NHERF1, NHLRC1, NIPAL1, NIPBL, NKX2-1, NKX2-5, NKX6-1, NLRP3, NLRP6, NME1, NOC2L, NOS2, NOTCH1, NOX1, NPPC, NPY2R, NR1I3, NR2C1, NR2E1, NR2F6, NRP1, NTAN1, NTN1, NUP188, NUP58, NUP93, NUP98, OLIG3, OPRK1, OR10H2, OR13C8, OR1L3, OR8B2, ORMDL1, P2RX1, P2RY4, P4HA2, PACSIN1, PAFAH1B1, PAFAH1B2, PAFAH2, PAG1, PANX1, PARD6G, PARK7, PAX1, PAX2, PCDHA7, PDGFB, PDGFRB, PDP1, PDPK1, PDZRN3, PER2, PEX2, PFKL, PGAP1, PGLYRP1, PGLYRP4, PHEX, PHKG1, PHLDB2, PHOX2B, PIGW, PIGZ, PIK3CA, PIK3CB, PIK3CG, PITPNM3, PIWIL2, PLA2G1B, PLA2G6, PLAA, PLCD1, PLCG1, PLCL2, PLEKHG3, PLXNB2, PML, PMPCA, POLD1, POU1F1, PPARG, PPARGC1B, PPCDC, PPM1A, PPP1R11, PPP1R1B, PPP1R27, PPP2R5B, PPP3CA, PRDM1, PREX2, PRKAA1, PRKAR1A, PRKCE, PRKCI, PRKCZ, PRKDC, PRLH, PRND, PROX1, PRPF19, PSENEN, PSMA6, PSMB1, PSMB5, PSMC2, PSMC5, PSMD9, PSME1, PSTK, PTEN, PTK7, PTPN11, PTPRC, PTPRK, PYGO1, QKI, RAB21, RAB3B, RAD21L1, RAD51D, RAET1G, RAET1L, RANGRF, RAPGEF1, RAPGEF2, RARG, RASA3, RASD2, RASSF1, RB1, RBBP6, RBFOX2, RBM3, RBMY1D, RBPJ, RCC2, RCOR1, RESF1, RETREG3, RFWD3, RGN, RGPD3, RGS4, RHOA, RHOBTB1, RIMS2, RINT1, RIOK1, RIPOR2, RNASEL, RNF111, RNF128, RNF168, RNF40, RNF43, RPA2, RPA4, RPL10, RPL13A, RPS6, RPTOR, RRAGC, RRS1, RTP5, RUNX1, RUVBL1, RYR2, S100A4, SAA1, SAMSN1, SAR1A, SART3, SAV1, SCARB1, SCD5, SEMA3E, SEMA5A, SESN2, SFRP1, SFRP2, SGTA, SIK2, SIPA1L1, SIRT1, SIX3, SLC12A3, SLC18A2, SLC25A29, SLC25A48, SLC25A5, SLC2A4, SLC35E2B, SLC35H1, SLC37A4, SLC38A2, SLC41A1, SLC52A2, SLC8A1, SLFN13, SMAD2, SMAD3, SMAD6, SMARCB1, SMG8, SMOC2, SMURF1, SNW1, SNX33, SOCS5, SOD1, SOX11, SOX4, SPARC, SPG7, SPIN3, SPINDOC, SPRR2F, SRARP, SSB, STAR, STAT5B, STIM1, STK24, STK35, STX2, STX7, SUCLA2, SUFU, SULT1A1, SYBU, TAB2, TAF1, TAF10, TAGAP, TAPBP, TARBP2, TAS2R43, TBC1D1, TCP1, TEAD3, TESK1, TGFB1, TGFB3, TGFBR1, THBS1, THBS2, THOC1, THRB, TIAM1, TIAM2, TIMP2, TLR4, TLR5, TLR9, TMEM198, TNF, TNFRSF19, TNFRSF4, TP63, TPH1, TPST1, TREM2, TRIB3, TRMO, TRMT112, TRPC6, TSC2, TTPA, TUBB, TWIST1, TYW5, UBE2D3, UBE2V2, UBQLN2, UBR4, UGT2B28, UNC13D, UNC5B, UNC5D, UROC1, USH2A, USP17L2, USP44, USP54, UTRN, VAMP4, VAMP7, VDAC2, VEGFB, VEGFC, VIL1, VIRMA, VPS18, VPS37D, VPS4B, WASL, WDR33, WDR48, WNT11, WNT2, WNT2B, WNT9B, XAB2, XBP1, XRCC5, YBX2, YTHDC2, ZC3H12D, ZDHHC14, ZDHHC9, ZFP36, ZFP36L2, ZHX3, ZIC3
Column: bt-30-1-98-supple2.xlsx-GO_BP-Unnamed_181

Genes (702): AAR2, AASDHPPT, ABAT, ABCA13, ABCA2, ABCB11, ACSL4, ACTB, ACTC1, ACTG1, ACTN3, ADGRE2, ADIPOQ, ADORA1, ADPRH, ADRA2C, AGER, AHI1, AIFM1, AJAP1, AKAP6, AKR1C3, AKT1, ALDH1A2, ALOX12B, ALOX15B, ANAPC13, ANAPC4, ANGPTL8, ANKRD53, ANLN, ANXA5, APOBEC3G, APOC3, APP, AQP11, AREG, ARHGAP35, ARHGEF7, ARRB1, ASPN, ATAD5, ATL1, ATM, ATP1A1, ATP1A2, ATP9B, ATRIP, AURKB, AUTS2, AZI2, B3GALT1, B3GNT5, BAD, BAK1, BAP1, BBS2, BCL2, BID, BIRC3, BMP4, BMP7, BMPR2, BPNT2, BRK1, C1GALT1, C4A, CACNB2, CALHM1, CALR, CAMSAP2, CANT1, CASP1, CASTOR2, CAV2, CAV3, CBL, CBX7, CCAR2, CCDC88B, CCL19, CCL7, CCN3, CCNE1, CCNI2, CCNT1, CCP110, CCR10, CD109, CD151, CD207, CD28, CD36, CD40, CD44, CD74, CDK1, CEBPG, CEP152, CEP250, CHCHD4, CHORDC1, CHRD, CHTOP, CLDN5, CLK1, CLRN1, CMPK2, CNOT10, CNOT3, CNTF, CNTN1, COCH, COL2A1, COPE, COX7A2L, CPB2, CPEB3, CPS1, CRABP2, CREB3L1, CRHR1, CRLF1, CSAD, CSDC2, CSF1R, CSGALNACT1, CSNK1E, CSTA, CSTB, CTNNA3, CTNNB1, CTTNBP2NL, CUBN, CUL4A, CUX2, CYB5A, CYBA, CYLD, CYP1A2, DAB1, DAGLA, DAXX, DBN1, DCANP1, DCLK2, DDIT4, DDRGK1, DDX3X, DEFA3, DEFB124, DGAT2, DGKQ, DHPS, DHX36, DHX37, DIPK2A, DLD, DLL1, DLX5, DMBT1, DMRTA2, DNAJC24, DNM2, DNMT3B, DPEP3, DPP4, DTL, DUSP19, DUSP6, DUSP9, ECI1, ECT2L, EDNRA, EFNA5, EGF, EGFR, EGR1, EGR2, EHD2, EI24, EIF2B4, ELANE, ELAPOR1, ELF4, ELN, ELOVL7, EMX2, ENTPD5, EPHA2, EPHB1, ERCC1, EREG, ERO1B, ESR1, ETAA1, EXD2, EYA4, EZH2, FADS1, FAM162A, FAM170B, FAM91A1, FAR1, FAT4, FBXO22, FBXW11, FCER1G, FCGR2A, FCSK, FFAR4, FGF13, FGF22, FGF6, FGF8, FGFR1, FHOD3, FLCN, FLT3, FMC1, FOXO1, FOXP3, FOXS1, FPR1, FRMD7, FUT2, FXYD3, FZD7, G6PD, GAB1, GABARAP, GAK, GAL, GAMT, GAS2, GATA1, GATA3, GATA5, GBA2, GDF3, GDPD1, GGT5, GIGYF2, GLA, GLIS3, GLRB, GNAI1, GNAO1, GOLGA7, GPAM, GPER1, GPLD1, GPR88, GRIN1, GRIN2B, GRP, GSC, GSK3A, GSK3B, GSN, GTF2H4, GUCY1A1, H1-8, H3C7, H4C8, HAS2, HAVCR2, HBA1, HBB, HBE1, HCK, HCN3, HDAC4, HERPUD1, HFE, HIF1A, HIPK2, HLA-DPB1, HLX, HMGA2, HMGCL, HMOX1, HNRNPL, HOOK1, HOXC9, HPD, HSPA2, HTR1A, HTR1B, HTR2A, HTT, HYAL2, HYCC2, IFNA10, IFNG, IFT25, IGF1, IGF2, IGFBP4, IGFBP5, IHH, IKBKE, IL10, IL12A, IL12B, IL13, IL15, IL17RA, IL36B, IL36G, IL6ST, ILK, INAVA, INHA, INS, IRS2, IST1, ITGA3, ITPKB, IVL, JAGN1, JAK2, JUNB, JUP, KCND1, KCNH4, KCNJ5, KCTD6, KDM1A, KDM4E, KIF5B, KIN, KITLG, KREMEN2, KRT19, KRT6B, KYAT1, LAMA5, LAMP1, LAT, LCE5A, LGALS1, LGI3, LILRA5, LPCAT1, LRRC7, LRWD1, LSG1, LSM11, LY96, LYN, MACROH2A1, MAP3K5, MAP3K8, MAPK1, MAPK15, MAPK7, MAPK8, MCOLN1, MECOM, MECP2, MEF2C, MESP1, METRN, METTL13, MGAT1, MGMT, MIIP, MKS1, MMP3, MMP8, MNDA, MREG, MT1H, MTMR2, MVK, MYF6, MYH7, MYOD1, NANOS1, NCK1, NCK2, NCKAP1L, NCOA7, NCSTN, NDC1, NDNF, NDRG4, NDUFAF7, NEDD4L, NEDD9, NEFL, NEK2, NF1, NF2, NFE2L2, NFKB2, NGFR, NHLRC3, NHS, NIPAL4, NKX2-6, NKX3-1, NLGN3, NLGN4Y, NLRP2B, NLRP3, NME2, NOD2, NOP53, NPFF, NPHP3, NPHS1, NPR2, NPVF, NPY5R, NR0B2, NR1D1, NR1H4, NR2C2, NR2F2, NR4A3, NR6A1, NRDC, NRXN1, NSMF, NUDT16, NUP155, OFD1, OPRD1, OR13C3, OR1L1, OR7E24, OR9A2, ORMDL3, OSR1, OTUD7A, OTULIN, P2RX4, PAF1, PAFAH1B3, PAK1, PALLD, PAPSS2, PARD6B, PARP9, PAX5, PAX6, PBRM1, PCDHA6, PCGF2, PCK1, PCNA, PDGFA, PDGFRA, PDK1, PDP1, PDPK1, PDX1, PEBP1, PERP, PFKM, PHKG2, PI16, PICK1, PIGZ, PIK3C2B, PIK3R1, PIK3R2, PIK3R6, PIN1, PINX1, PLCB1, PLCE1, PLCG1, PLCG2, PLEKHN1, PLOD3, POLH, POLR3H, POM121, PPARA, PPAT, PPP1R15A, PPP2R2A, PPP2R3C, PPP2R5B, PPP2R5C, PPP3CA, PPP4C, PRAM1, PRDM9, PRICKLE1, PRKAA2, PRKCD, PRKCQ, PRKDC, PROK2, PRPF19, PRR7, PSEN1, PSMA7, PSMB2, PSMB6, PSMC3, PSMC6, PSME2, PSME4, PTGER4, PTK2B, PTPRA, PTPRO, PUM1, PYCARD, RAB11FIP2, RAB12, RAB33B, RAD52, RAG1, RASL11B, RBBP7, RBFOX2, RBM20, RBM4, RBM42, RBMY1E, RBP4, RFLNA, RHAG, RHOA, RHOBTB2, RICTOR, RIMS3, RNF133, RNF144A, RNF207, RNF6, ROCK1, RPL11, RPS27A, RTKN2, RTN4RL1, RUNX3, RUVBL1, S100A1, SCD5, SCG2, SCX, SDK1, SDR16C5, SEC14L1, SEC22B, SEMA4A, SERPINB3, SERPINE1, SERPINF1, SETDB1, SETMAR, SEZ6L, SFRP1, SFRP2, SGTA, SH3RF1, SHANK1, SHANK3, SHH, SHOX2, SIPA1L1, SIRPA, SIRT1, SIRT2, SIX1, SKAP1, SLBP, SLC13A1, SLC17A7, SLC18A3, SLC25A19, SLC25A22, SLC25A34, SLC26A6, SLC27A6, SLC39A5, SLC44A4, SLC51B, SLC7A11, SLC8A1, SLITRK6, SMAD3, SMAD4, SMAD7, SNAPIN, SNX33, SORBS2, SOX9, SP8, SPIDR, SPP1, SPRED1, SPRED2, SPRR2G, SREBF1, SRI, SRPX2, SS18L1, SST, SSTR4, ST3GAL2, ST8SIA3, STAP1, STARD13, STC1, STK3, STOML2, STRN3, STX11, SULT1A3, SULT1E1, SULT2B1, SUMO1, SUSD2, SVIP, SYNE2, SYNJ2BP, SYT6, TAC4, TAF12, TAF6, TAS2R31, TBC1D12, TCF7L2, TDRD7, TENT4B, TES, TFAP4, TFRC, TGFB3, TGFBR2, TGFBR3, THBS1, THBS2, THBS4, THY1, TIGD5, TIMELESS, TIPRL, TMBIM6, TMEM38B, TMEM87B, TMSB4X, TNF, TNFAIP1, TNFAIP3, TNFRSF21, TNFSF18, TNR, TP53, TRA2B, TREM2, TRIM27, TRIM6, TRIM62, TRIO, TRMO, TRPC4AP, TSPAN13, TTLL3, TUBGCP5, TULP1, TWIST1, TYROBP, U2AF1, UBQLN1, UBXN4, UCN, UCP2, USP17L2, USP43, VAV1, VCAM1, VEGFC, VEGFD, VIL1, VMA12, VPS37B, VSTM2A, VSTM5, WASHC5, WDR18, WDR19, WDR75, WIZ, WNT5B, WNT9A, WT1, XBP1, YTHDC1, YY1, ZAN, ZCCHC9, ZEB2, ZFP36L1
Column: bt-30-1-98-supple2.xlsx-GO_BP-Unnamed_182

Paper: PMC8724844 (part 69 of 138)
